Gene lists read by software from the paper's tables and supplementary files (Rummagene). Names were converted to human gene symbols, whatever the organism studied; row order is not kept.

Genes (203): HERC6, UPP1, CYBB, NMI, SLA, SLC27A3, SLC15A3, PLEK, C3, GLIPR1, TLR1, SLC19A2, LTF, SH3BGRL3, ITGB2, PTPN6, HTR2B, CXCL10, TNC, PXDN, FXYD5, HCK, IGSF6, CYTIP, IFI44, RNASE6, MX2, RSAD2, CCRL2, EVI2A, NCF2, GZMB, IFIH1, IFI30, ADGRE5, OAS3, FGL2, SERPINH1, CTSS, TYMP, COL1A2, COL6A3, CXCR4, EMP3, CFD, CALHM2, NETO2, HMOX1, LY86, PTPRC, ITGAM, PGF, ADA, POSTN, HCLS1, LYN, FCER1G, ADAP2, ISG20, FPR3, SOD2, ID1, TNFRSF1B, CD52, LAPTM5, COL4A1, PYCARD, PCDH12, IRF1, HHEX, TNFAIP8, CSTA, SYT11, ACTA2, TGFBI, GZMH, HLX, PFN1, APOBEC3B, LILRB2, CFB, C5AR1, ADAMTS1, PPP1CA, UCP2, CASP1, IFI16, RHOC, PLA2G7, IGFBP6, IDO1, LCP1, IER5, AQP9, ADGRE2, CD44, MS4A4A, CX3CR1, FOSB, THEMIS2, DOCK2, CD300A, PSMB10, CYP27B1, HERC5, DOCK10, LHFPL2, MYO1F, IRF7, TCIRG1, APOC1, SRPX, LST1, OAS2, ICAM2, CD248, PARP12, SNAI2, MS4A6A, S100A9, AEBP1, S100A4, IL10RA, COTL1, CHRDL1, CYP4A11, CSF1R, AOAH, FABP4, ISG15, CFP, IGF1, PLAC8, ARPC1B, CD68, HPSE, IFI44L, C3AR1, PTPRE, C1QB, RAC2, EVI2B, CPVL, IFI35, CORO1A, SCO2, BCL2A1, NIBAN1, FCN1, NELL1, IFIT3, CEBPA, P2RY13, MARCO, TLR2, MAN2B1, CD53, GPR65, CCR1, XAF1, PLK2, AGTR1, GBP2, UGT2A3, GBP1, SAMSN1, CD36, PTX3, S100A8, PTGER2, IFI6, FCGR3B, RIGI, IFITM1, CD48, APOBEC3A, FGR, GZMA, MX1, LYZ, PHLDA2, NKG7, LAIR1, TYROBP, VSIG4, LPAR6, CD14, MICALL2, FN1, C1QA, G6PC1, RASSF2, MNDA, VNN2, TFPI2, LY96, MICB, CCL4, OAS1, CD163, HK3, CYRIA, CRIP1
Column: peerj-07-7722-s002.xlsx-DEGs_in_top_LN_module-DEGs_in_top_LN_module
Caption: 5, respectively. The logFC value, p- value, and FDR of DEGs are given in **Table S2**  DEGs in the top LN module and the top non-LN module  Click here for additional data file

Genes (78): SLC34A1, ALDOB, UMOD, KL, MGAM, SLC17A3, AGMAT, GBA3, SLC3A1, SLC22A6, SLC17A1, KCNK5, SLC13A1, MAL, DPYS, KCNJ1, FMO1, SLC7A9, KNG1, HPD, ALB, BHMT, ALDH6A1, RBP4, APOM, CUBN, RHCG, HAO2, HRG, DEFB1, SLC12A3, GATM, DIO1, XPNPEP2, RIDA, CALB1, SPINK1, PPARGC1A, DPEP1, SLC5A12, FABP1, PAH, LRRC19, PLG, PBLD, SLC22A8, ATP6V0A4, CYP4F2, SLC12A1, SLC47A1, UPB1, SLC13A3, HSD11B2, EPCAM, RALYL, HPN, CLDN8, CRYM, HMGCS2, CXCL14, GSTA1, BHMT2, GLYAT, SLC27A2, ALDH8A1, AZGP1, SERPINA6, AOC1, KLK1, AFM, PCK1, EGF, BBOX1, SERPINA5, ACE2, GIPC2, APOH, RNF186
Column: peerj-07-7722-s002.xlsx-DEGs_in_top_non-LN_module-DEGs_in_top_non-LN_module
Caption: 5, respectively. The logFC value, p- value, and FDR of DEGs are given in **Table S2**  DEGs in the top LN module and the top non-LN module  Click here for additional data file

Paper: PMC6777479
